Gene lists read by software from the paper's tables and supplementary files (Rummagene). Names were converted to human gene symbols, whatever the organism studied; row order is not kept.

Genes (12): CCL18, CCL19, CCL2, CCL21, CCL3, CCL4, CCL5, CCL8, CXCL10, CXCL11, CXCL13, CXCL9
Column: CAS-116-1193-s001.docx-0-Unnamed_0

Paper: PMC12044659
